Gene lists read by software from the paper's tables and supplementary files (Rummagene). Names were converted to human gene symbols, whatever the organism studied; row order is not kept.

Genes (19): BCL2, ABL1, BCL6, ATRX, ASXL1, BIRC3, CALR, BRAF, ACTR5, ATM, ARID1A, BCOR, ARID2, TNFSF13B, ALK, AKT1, ABL2, ANK3, CARD11
Column: CAM4-13-e6885-s003.docx-0-ABCA12

Genes (17): CDK4, IL3RA, CRLF2, CRBN, CUX1, CEBPA, CD101, CDC27, CCND3, CXCL12, CSF1R, CDKN2A, CCND1, CXCR4, CHD1, CREBBP, CSF3R
Column: CAM4-13-e6885-s003.docx-0-CBL

Genes (18): DNMT3A, DNM2, EPHA7, ETV6, EBF1, MECOM, DDX3X, EGFR, DIS3, FAT1, EP300, DDX18, EZH2, ECT2L, DNMT1, DDB1, EED, TENT5C
Column: CAM4-13-e6885-s003.docx-0-CYLD

Genes (18): GATA1, IDH2, GATA2, FLT3, JAK2, GATA3, FBXW7, IRF6, HMGA2, HMGB1, FGFR3, IRF4, GNAS, HRAS, IL7R, JAK1, IDH1, ID2
Column: CAM4-13-e6885-s003.docx-0-FAT4

Genes (17): LMO1, KMT2C, KIT, MEF2B, KRAS, MMD2, KMT2A, MTAP, LMO2, MDM2, MAP2K1, KDM6A, KMT2E, KDM5A, MPL, KDM2B, MN1
Column: CAM4-13-e6885-s003.docx-0-JAK3

Genes (18): NT5C2, NPM1, MYH11, PRDM1, NOTCH2, NF1, NOTCH1, PKM, PHF6, PDGFRB, NRAS, NUP98, PRMT5, PDGFRA, MYD88, PICALM, NFKB2, PAX5
Column: CAM4-13-e6885-s003.docx-0-MYC

Genes (19): SF3A1, RAD21, SF3B1, RHOA, ROS1, SPI1, PTPN11, PTEN, SH2B3, RUNX2, SETD2, SOX4, SOCS1, RB1, SF1, SETBP1, SAMHD1, RUNX1, RELN
Column: CAM4-13-e6885-s003.docx-0-PRPF40B

Genes (14): SYK, TNFAIP3, TET1, U2AF1, TET2, STAG2, STAT3, STAG1, TLX3, TP53, TAL1, TCF3, SUZ12, TRAF3
Column: CAM4-13-e6885-s003.docx-0-SRSF2

Genes (6): ZEB2, XPO1, XBP1, NSD2, ZRSR2, WT1
Column: CAM4-13-e6885-s003.docx-0-UBA2

Paper: PMC10854448
